Paper: PMC13603340
Gene lists read by software from the paper's tables and supplementary files (Rummagene). Names were converted to human gene symbols, whatever the organism studied; row order is not kept.

Column: v1.xml-Table_1-Genes
Genes (7): ASMT, HMOX1, AANAT, NQO1, IL6, GAPDH, IL10
